Paper: PMC11538980
Gene lists read by software from the paper's tables and supplementary files (Rummagene). Names were converted to human gene symbols, whatever the organism studied; row order is not kept.

Column: WO-28-55007.nxml-Table_3-Gene
Genes (83): AKT1, ALK, APC, AR, ARID1A, ASXL1, ATM, ATR, AURKA, BAP1, BRAF, BRCA1, BRCA2, BTK, CCND3, CCNE1, CDH1, CDK12, CDK4, CDK6, CDKN1B, CDKN2A, CHEK2, CREBBP, CTCF, DOCK7, EGFR, EP300, ERBB2, ERBB3, EWSR1, FASN, FAT1, FAT4, FBXW7, FGFR1, FGFR2, FGFR3, FGFR4, FH, FLCN, FOXA1, GATA2, HMGA2, HNF1A, HRAS, JUN, KDR, KIT, KMT2A, KMT2B, KMT2C, KMT2D, LIFR, MAP2K2, MAP3K1, MDM2, MET, MLH3, MN1, MSH5, MTOR, MYC, NCOR1, NF1, NOTCH1, NSD1, PIK3CA, PIK3R1, PTEN, PTPN11, PTPRS, RAD51C, RET, RICTOR, ROS1, RTEL1, SF3B1, SMAD4, SMARCA4, TP53, TSC2, ZFHX3

Column: WO-28-55007.nxml-Table_4-MECA_de_novo
Genes (6): ATM, KMT2C, MAML2, NOTCH1, PIK3CA, SETD2

Column: WO-28-55007.nxml-Table_4-MECA_ex_PA
Genes (5): FGFR1, FGFR2, PCM1, SMARCA4, TRIP11

Column: WO-28-55007.nxml-Table_4-Unnamed_2
Genes (10): ATR, CREBBP, FGFR1, HRAS, LIFR, MAML2, MET, NCOA1, NCOA2, PIK3CA

Column: WO-28-55007.nxml-Table_4-Unnamed_3
Genes (10): ATM, ATR, BRCA1, COL2A1, FAT1, FAT4, FGFR2, MAML2, MN1, NOTCH1
